Paper: PMC11509725
Source: Rummagene, which extracts columns of genes from supplementary tables. Genes are given as human symbols even where the study used another organism, and not in the table's order.

Column: life-14-01329.nxml-Table_1-GeneMutation
Genes (5): STAT3 PGM3 ZNF431 DOCK8 CARD11
